Source: Rummagene, which extracts columns of genes from supplementary tables. Genes are given as human symbols even where the study used another organism, and not in the table's order.

Genes (702): ABHD14A, ABI2, ABTB2, ACVR1, ACVRL1, ADA, ADA2, ADAP2, ADCY3, ADCY9, ADGRA2, ADGRG3, ADRB1, AGA, AGAP1, AGRN, AGT, AGTRAP, AHR, AIG1, AKAP13, AKR1B1, ALAS1, ALCAM, ALDOC, ALOX5, ALOX5AP, AMPD3, ANKRD18A, ANKRD22, ANKRD33B, ANO7, ANPEP, ANXA1, ANXA2, ANXA6, AOAH, AP5B1, APBA2, APMAP, APOBEC3G, APOL4, ARAP3, ARHGAP18, ARHGAP33, ARHGEF10, ARHGEF3, ARL4A, ARRDC3, ARRDC4, ARSA, ARTN, ASB7, ASIC1, ASPNAT, ASRGL1, ATP10A, ATP13A2, ATP1A3, ATP6V1C2, ATP8B2, ATP8B3, AXL, AZU1, B2M, B3GNT7, B4GALT5, BAG3, BASP1, BCL7A, BEGAIN, BMP2, BMP8B, BPI, BST1, BTG2, C11orf21, C1orf162, C1orf54, CACNA2D3, CACNB3, CALHM2, CALR, CAMK2D, CBS, CBX2, CCDC102A, CCDC154, CCDC159, CCDC88B, CCNA1, CCND2, CCNG2, CCR1, CCR2, CD101, CD177, CD180, CD320, CD38, CD3D, CD44, CD47, CD53, CD74, CD82, CD86, CD9, CDA, CDC42EP2, CDC42EP3, CDC42EP4, CDH24, CDK2AP2, CDKN1A, CEACAM4, CEBPE, CEP170B, CEP70, CES1, CETN2, CFLAR, CHI3L1, CHID1, CHPT1, CHRNA6, CHST2, CIBAR1, CILP2, CIROZ, CKB, CLASP2, CLDND1, CLEC11A, CLEC12A, CLEC2D, CLIC4, CNIH4, CNST, CNTLN, COL18A1, COL23A1, COL27A1, COL9A3, COLQ, CORO2A, CPM, CPNE5, CPNE7, CPNE8, CPQ, CPT1A, CRACR2B, CREB3L2, CRELD2, CRTC3, CSF1R, CSF3R, CSPG4, CST7, CTSA, CTSD, CTSG, CTSH, CTSL, CUEDC1, CUX2, CX3CR1, CXCR2, CXCR3, CYBA, CYBB, CYFIP2, CYP2S1, CYP4F3, CYRIA, CYSLTR1, CYTIP, DDN, DDOST, DENND11, DENND3, DEPP1, DERL3, DGKG, DHRS9, DIP2B, DIRAS1, DIXDC1, DLGAP4, DLL1, DLX1, DLX2, DMXL2, DNAJC5B, DNM1, DOCK6, DOK3, DOP1B, DPYSL2, DTNA, DTX4, DUSP16, DUSP7, DYNLT5, DZANK1, EAF2, ECM1, EDEM2, EEF1A2, EGR1, EGR2, EHD1, ELANE, ELOVL3, EMID1, EMP1, ENO2, ENPP2, ENTPD7, EPHB3, ERP29, EVI2A, F13A1, FADS1, FADS3, FAH, FAM110B, FAM117B, FAM124A, FBXO17, FCAR, FCER2, FCMR, FCN1, FERMT1, FEZ1, FGD2, FGL2, FGR, FHIP1B, FKBP2, FKBP7, FLOT2, FLT3, FNDC3B, FOLR3, FOSL2, FOXA1, FRMD3, FSCN1, FUT7, FXYD5, FYN, GADD45A, GAL, GALNS, GANC, GAPT, GAS2L1, GAS6, GBE1, GBP2, GCA, GDF11, GGH, GGT5, GHRL, GIPC1, GIPC3, GLB1, GLIPR1, GLIPR2, GLRX, GLUL, GM2A, GMPPA, GNB5, GNE, GPC3, GPD2, GPR160, GPR18, GPR183, GPR65, GPR85, GPRIN1, GRAMD1B, GRB10, GSG1, GUSB, GXYLT2, GYG1, GYPC, H2AC6, H2BC12, H2BC5, H6PD, HBEGF, HDAC4, HDAC7, HDAC9, HERPUD1, HGSNAT, HK1, HK3, HLA-A, HLA-B, HLA-C, HLA-DRA, HLX, HNMT, HP, HRH4, HSP90B1, HSPA4L, HSPA5, HSPBAP1, HYOU1, ICAM3, ICAM5, ID1, IER3, IFI16, IFI27L1, IFT57, IGF1R, IGFBP4, IGLL1, IL10RA, IL15RA, IL1RN, IL4I1, IL7R, INHBA, IRAG2, IRF7, IRF8, IRS2, ITGA7, ITGAX, ITGB5, ITGB7, ITPR3, JAML, JDP2, JUP, KANK2, KBTBD7, KBTBD8, KCNC3, KCNN4, KCTD12, KCTD17, KIF3C, KIFC3, KLF2, KLF4, KLF5, KYNU, LAPTM5, LDLR, LGALS12, LGALS2, LILRA1, LILRB1, LILRB2, LILRB4, LIN7A, LIPM, LMAN2, LPCAT2, LPIN1, LPXN, LRG1, LRPAP1, LRRC8C, LSP1, LY86, LY9, MAGEF1, MAMDC4, MANBA, MANF, MAP3K10, MAP3K8, MARCHF3, MCEE, MCEMP1, MCU, MCUB, MEGF9, MEX3A, MGAT4A, MGLL, MILR1, MISP3, MLC1, MNDA, MORN2, MOV10, MPC1, MPEG1, MPO, MPP3, MRAS, MRC2, MRPL33, MS4A3, MS4A4A, MSRB1, MSRB3, MT1M, MTARC1, MTMR11, MVP, MYBPH, MYDGF, NBEAL2, NCF1, NCKAP5L, NCS1, NDRG2, NECTIN1, NEIL3, NFAM1, NFE2, NFIL3, NIBAN2, NID1, NINJ1, NIPSNAP1, NLRP1, NMB, NMNAT3, NOG, NOL4L, NPC2, NQO1, NQO2, NUCB2, NXF3, OCSTAMP, OFD1, OGFRL1, OLIG2, OMA1, ORM1, ORM2, OSBPL5, OSCAR, P2RX7, P4HB, PACS1, PACSIN3, PADI4, PAG1, PAPSS1, PCBP3, PCDHGC3, PCNX2, PDE4A, PDE4B, PDE4D, PDIA3, PDIA4, PDIA5, PDIA6, PDZD7, PEA15, PEAK3, PFKFB4, PGM1, PHKA1, PHLPP1, PIGC, PIGT, PIGU, PIK3IP1, PIM1, PINK1, PITX1, PKIB, PLA2G12A, PLA2G4C, PLAC8, PLB1, PLD1, PLD4, PLEKHA3, PLEKHG2, PLEKHO1, PLXNA1, PMAIP1, PMP22, POU2F2, PPARD, PPIB, PPP1R3G, PRAM1, PRCP, PRDM8, PRDX5, PRG2, PRG3, PRICKLE1, PRKAR2B, PRNP, PROCR, PRR5L, PRRT4, PRSS57, PRTN3, PSTPIP1, PTGER4, PTGIR, PTK2, PTP4A3, PTPRE, PXN, PYGL, QPCT, QSOX1, RAB13, RAB32, RAB44, RAB6B, RASGRP2, RBM47, RET, RFLNB, RFX2, RGCC, RGL4, RHOB, RHOBTB2, RHOC, RHPN1, RIOX2, RNASE1, RNASE2, RNASE3, RNASE6, RNASEH2C, RNASET2, RNF175, ROGDI, ROPN1L, RPGR, RPN2, RRAGB, RTN4RL2, RUSC2, RXFP1, S100A10, S100A11, S100A4, S100A8, S100A9, S100P, S1PR3, S1PR5, SAV1, SCAMP5, SCPEP1, SDF2L1, SEC11A, SEC11C, SEL1L3, SEPTIN5, SERF2, SERINC2, SERPINB1, SERPINB10, SERPINB2, SERPINH1, SESN3, SFXN3, SFXN5, SH2D3C, SHANK1, SHISA2, SHOX2, SIMC1, SIRPB1, SKA1, SLC15A3, SLC22A4, SLC26A2, SLC27A1, SLC2A3, SLC2A5, SLC2A6, SLC2A8, SLC37A2, SLC39A14, SLC41A1, SLC43A3, SLC48A1, SLC49A4, SLC6A6, SLC75A1, SLC7A11, SLC7A2, SLC8B1, SMIM10, SMPDL3A, SMYD3, SNX33, SOAT1, SOCS3, SORT1, SPATA13, SPINDOC, SPNS3, SPON2, SRD5A1, SRGN, STAP1, STARD8, STK39, STON1, STX1B, SUCO, SYNJ2, SYT3, SYTL1, TBC1D10C, TBC1D4, TBC1D8, TEAD3, TEC, TENT5A, TENT5C, TERT, TESC, TFR2, THBD, THBS4, THEMIS2, TIFAB, TLR2, TLR6, TM7SF3, TMED3, TMED9, TMEM117, TMEM154, TMEM216, TMEM221, TMEM255B, TMEM38A, TMEM45A, TMEM87A, TMT1A, TMT1B, TNF, TNNT1, TP53INP2, TPM4, TPP1, TRAF3IP3, TREM2, TRIB1, TRIM16, TRIM9, TRIP10, TRNP1, TSPAN14, TSPAN32, TSPAN33, TSPOAP1, TUBA4A, TYRO3, UBA7, UGCG, UGGT1, ULK1, UPK3A, VAT1, VAT1L, VCAN, VENTX, VILL, VIM, VIT, WASF1, WNT10B, WNT7B, ZDHHC14, ZDHHC2, ZDHHC3, ZFP36, ZFP92, ZFR, ZFTA, ZNF286A, ZNF33A, ZNF503, ZNF618, ZNF703, ZNF784
Column: advancesADV2021004469-suppl2.xlsx-Table_S1-Supplementary_Table_1_Differentially_expressed_genes_post_knockout_of_MEF2D_in_MOLM-13_AML_cells
Caption: Click here for additional data file

Genes (706): ABHD14A, ABI2, ABTB2, ACVR1, ACVRL1, ADA, ADA2, ADAP2, ADCY3, ADCY9, ADGRA2, ADGRG3, ADRB1, AGA, AGAP1, AGRN, AGT, AGTRAP, AHR, AIG1, AKAP13, AKR1B1, ALAS1, ALCAM, ALDOC, ALOX5, ALOX5AP, AMPD3, ANKRD18A, ANKRD22, ANKRD33B, ANO7, ANPEP, ANXA1, ANXA2, ANXA6, AOAH, AP5B1, APBA2, APMAP, APOBEC3G, APOL4, ARAP3, ARHGAP18, ARHGAP33, ARHGEF10, ARHGEF3, ARL4A, ARRDC3, ARRDC4, ARSA, ARTN, ASB7, ASIC1, ASPNAT, ASRGL1, ATP10A, ATP13A2, ATP1A3, ATP6V1C2, ATP8B2, ATP8B3, AXL, AZU1, B2M, B3GNT7, B4GALT5, BAG3, BASP1, BCL7A, BEGAIN, BMP2, BMP8B, BPI, BST1, BTG2, C11orf21, C1orf162, C1orf54, CACNA2D3, CACNB3, CALHM2, CALR, CAMK2D, CBS, CBX2, CCDC102A, CCDC154, CCDC159, CCDC88B, CCL3L1, CCL5, CCNA1, CCND2, CCNG2, CCR1, CCR2, CD101, CD177, CD180, CD320, CD38, CD3D, CD44, CD47, CD53, CD74, CD82, CD86, CD9, CDA, CDC42EP2, CDC42EP3, CDC42EP4, CDH24, CDK2AP2, CDKN1A, CEACAM4, CEBPE, CEP170B, CEP70, CES1, CETN2, CFLAR, CHI3L1, CHID1, CHPT1, CHRNA6, CHST2, CIBAR1, CILP2, CIROZ, CKB, CLASP2, CLDND1, CLEC11A, CLEC12A, CLEC2D, CLIC4, CNIH4, CNST, CNTLN, COL18A1, COL23A1, COL27A1, COL9A3, COLQ, CORO2A, CPM, CPNE5, CPNE7, CPNE8, CPQ, CPT1A, CRACR2B, CREB3L2, CRELD2, CRTC3, CSF1R, CSF3R, CSPG4, CST7, CTSA, CTSD, CTSG, CTSH, CTSL, CUEDC1, CUX2, CX3CR1, CXCR2, CXCR3, CYBA, CYBB, CYFIP2, CYP2S1, CYP4F3, CYRIA, CYSLTR1, CYTIP, DDN, DDOST, DENND11, DENND3, DEPP1, DERL3, DGKG, DHRS9, DIP2B, DIRAS1, DIXDC1, DLGAP4, DLL1, DLX1, DLX2, DMXL2, DNAJC5B, DNM1, DOCK6, DOK3, DOP1B, DPYSL2, DTNA, DTX4, DUSP16, DUSP7, DYNLT5, DZANK1, EAF2, ECM1, EDEM2, EEF1A2, EGR1, EGR2, EHD1, ELANE, ELOVL3, EMID1, EMP1, ENO2, ENPP2, ENTPD7, EPHB3, EPOP, ERP29, EVI2A, F13A1, FADS1, FADS3, FAH, FAM110B, FAM117B, FAM124A, FBXO17, FCAR, FCER2, FCMR, FCN1, FERMT1, FEZ1, FGD2, FGL2, FGR, FHIP1B, FKBP2, FKBP7, FLOT2, FLT3, FNDC3B, FOLR3, FOSL2, FOXA1, FRMD3, FSCN1, FUT7, FXYD5, FYN, GADD45A, GAL, GALNS, GANC, GAPT, GAS2L1, GAS6, GBE1, GBP2, GCA, GDF11, GGH, GGT5, GHRL, GIPC1, GIPC3, GLB1, GLIPR1, GLIPR2, GLRX, GLUL, GM2A, GMPPA, GNB5, GNE, GPC3, GPD2, GPR160, GPR18, GPR183, GPR65, GPR85, GPRIN1, GRAMD1B, GRB10, GSG1, GUSB, GXYLT2, GYG1, GYPC, H2AC6, H2BC12, H2BC5, H6PD, HBEGF, HDAC4, HDAC7, HDAC9, HERPUD1, HGSNAT, HK1, HK3, HLA-A, HLA-B, HLA-C, HLA-DRA, HLX, HNMT, HP, HRH4, HSP90B1, HSPA4L, HSPA5, HSPBAP1, HYOU1, ICAM3, ICAM5, IER3, IFI16, IFI27L1, IFT57, IGF1R, IGFBP4, IGLL1, IL10RA, IL15RA, IL1RN, IL4I1, IL7R, INHBA, IRAG2, IRF7, IRF8, IRS2, ITGA7, ITGAX, ITGB5, ITGB7, ITPR3, JAML, JDP2, JUP, KANK2, KBTBD7, KBTBD8, KCNC3, KCNN4, KCTD12, KCTD17, KIF3C, KIFC3, KLF2, KLF4, KLF5, KYNU, LAPTM5, LDLR, LGALS12, LGALS2, LILRA1, LILRB1, LILRB2, LILRB4, LIN7A, LIPM, LMAN2, LPCAT2, LPIN1, LPXN, LRG1, LRPAP1, LRRC8C, LSP1, LY86, LY9, MAGEF1, MAMDC4, MANBA, MANF, MAP3K10, MAP3K8, MARCHF3, MCEE, MCEMP1, MCU, MCUB, MEGF9, MEX3A, MGAT4A, MGLL, MILR1, MLC1, MNDA, MORN2, MOV10, MPC1, MPEG1, MPO, MPP3, MRAS, MRC2, MRPL33, MS4A3, MS4A4A, MSRB1, MSRB3, MT1M, MTMR11, MVP, MYBPH, MYDGF, NBEAL2, NCF1, NCKAP5L, NCOA4, NCOR2, NCS1, NDRG2, NECTIN1, NEIL3, NFAM1, NFE2, NFIL3, NIBAN2, NID1, NINJ1, NIPSNAP1, NLRP1, NMB, NMNAT3, NOG, NOL4L, NPC2, NQO1, NQO2, NUCB2, NXF3, OCSTAMP, OFD1, OGFRL1, OLIG2, OMA1, ORM1, ORM2, OSBPL5, OSCAR, P2RX7, P4HB, PACS1, PACSIN3, PADI4, PAG1, PAPSS1, PCBP3, PCDHGC3, PCNX2, PDE4A, PDE4B, PDE4D, PDIA3, PDIA4, PDIA5, PDIA6, PDZD7, PEA15, PEAK3, PFKFB4, PGM1, PHKA1, PHLPP1, PIGC, PIGT, PIGU, PIK3IP1, PIM1, PINK1, PITX1, PKIB, PLA2G12A, PLA2G4C, PLAC8, PLB1, PLD1, PLD4, PLEKHA3, PLEKHG2, PLEKHO1, PLXNA1, PMAIP1, PMP22, POU2F2, PPARD, PPIB, PPP1R3G, PRAM1, PRCP, PRDM8, PRDX5, PRG2, PRG3, PRICKLE1, PRKAR2B, PRNP, PROCR, PRR33, PRR5L, PRRT4, PRSS57, PRTN3, PSTPIP1, PTGER4, PTGIR, PTK2, PTP4A3, PTPRE, PXN, PYGL, QPCT, QSOX1, RAB13, RAB32, RAB44, RAB6B, RASGRP2, RBM47, RET, RFLNB, RFX2, RGCC, RGL4, RHEX, RHOB, RHOBTB2, RHOC, RHPN1, RIOX2, RNASE1, RNASE2, RNASE3, RNASE6, RNASEH2C, RNASET2, RNF175, ROGDI, ROPN1L, RPGR, RPN2, RRAGB, RTN4RL2, RUSC2, RXFP1, S100A10, S100A11, S100A4, S100A8, S100A9, S100P, S1PR3, S1PR5, SAV1, SCAMP5, SCPEP1, SDF2L1, SEC11A, SEC11C, SEL1L3, SERF2, SERINC2, SERPINB1, SERPINB10, SERPINB2, SERPINH1, SESN3, SFXN3, SFXN5, SH2D3C, SHANK1, SHISA2, SHOX2, SIMC1, SIRPB1, SKA1, SLC15A3, SLC22A4, SLC26A2, SLC27A1, SLC2A3, SLC2A5, SLC2A6, SLC2A8, SLC37A2, SLC39A14, SLC41A1, SLC43A3, SLC48A1, SLC49A4, SLC6A6, SLC75A1, SLC7A11, SLC7A2, SLC8B1, SMIM10, SMPDL3A, SMYD3, SNX33, SOAT1, SOCS3, SORT1, SPATA13, SPINDOC, SPNS3, SPON2, SRD5A1, SRGN, STAP1, STARD8, STK39, STON1, STX1B, SUCO, SYNJ2, SYT3, SYTL1, TBC1D10C, TBC1D4, TBC1D8, TEAD3, TEC, TENT5A, TENT5C, TERT, TESC, TFR2, THBD, THBS4, THEMIS2, TIFAB, TLR2, TLR6, TM7SF3, TMED3, TMED9, TMEM117, TMEM154, TMEM216, TMEM221, TMEM255B, TMEM38A, TMEM45A, TMEM87A, TMT1A, TMT1B, TNF, TNNT1, TP53INP2, TPM4, TPP1, TRAF3IP3, TREM2, TRIB1, TRIM16, TRIM9, TRIP10, TRNP1, TSPAN14, TSPAN32, TSPAN33, TSPOAP1, TUBA4A, TXNIP, TYRO3, UBA7, UGCG, UGGT1, ULK1, UPK3A, VAT1, VAT1L, VCAN, VENTX, VILL, VIM, VIT, WASF1, WNT10B, WNT7B, ZDHHC14, ZDHHC2, ZDHHC3, ZFP36, ZFP92, ZFR, ZFTA, ZNF286A, ZNF33A, ZNF503, ZNF618, ZNF703, ZNF784
Column: advancesADV2021004469-suppl2.xlsx-Table_S1-Unnamed_1
Caption: Click here for additional data file

Genes (2212): A2M, AAAS, AARD, AARS1, ABCA1, ABCA13, ABCB4, ABCC11, ABCD2, ABCF3, ABHD11, ABHD12B, ABHD2, ABHD6, ABL2, ABLIM1, ABLIM2, ABTB1, ABTB2, ABTB3, ACAP2, ACIN1, ACKR5, ACOXL, ACP7, ACSBG1, ACSF2, ACSS1, ACSS2, ACTL7A, ACTL9, ACTN4, ADAM21, ADAM28, ADAM8, ADAM9, ADAMTS12, ADAMTS14, ADAMTS18, ADAMTS20, ADAMTS6, ADAMTS7, ADAMTSL1, ADAMTSL5, ADAP1, ADARB1, ADAT3, ADCK2, ADCY6, ADCY9, ADGRB3, ADGRD1, ADGRG1, ADGRG3, ADGRG7, ADGRL3, ADIPOR2, ADK, ADORA2A, ADPRH, ADRB2, ADTRP, AFAP1, AFG2A, AFG3L2, AGA, AGAP1, AGBL1, AGO4, AGPAT4, AGRN, AGTRAP, AHI1, AHNAK, AHNAK2, AHR, AHRR, AIG1, AIM2, AK2, AK5, AKAP13, AKIRIN2, AKNAD1, AKR1B1, AKTIP, ALAS1, ALCAM, ALDH1L2, ALDH3B1, ALG5, ALK, ALKAL1, ALKBH7, ALOX15, ALPK2, ALX4, AMZ1, ANAPC7, ANGPT1, ANK2, ANKEF1, ANKRD17, ANKRD22, ANKRD27, ANKRD28, ANKRD29, ANKRD33, ANKRD44, ANKRD45, ANKRD55, ANKS1B, ANO10, ANO3, ANO5, ANO6, ANO9, ANPEP, ANTXRL, ANXA2, ANXA4, ANXA6, AOAH, AP1B1, AP1S3, AP2A1, AP2M1, APBA2, APBB2, APIP, APMAP, APOB, APPL1, AQP3, ARFGEF1, ARHGAP18, ARHGAP22, ARHGAP24, ARHGAP31, ARHGAP39, ARHGAP6, ARHGEF10L, ARHGEF18, ARHGEF7, ARID1A, ARID1B, ARID5B, ARL6IP5, ARL6IP6, ARMC2, ARMC5, ARMC9, ARMH1, ARMH3, ARRB1, ARSG, ARSL, ASAH1, ASAH2, ASAP1, ASIC1, ASIC2, ASPH, ASPSCR1, ATE1, ATF7, ATF7IP, ATG2A, ATOH8, ATP10A, ATP10D, ATP12A, ATP2B2, ATP6V0C, ATP6V0D2, ATP6V1C1, ATP6V1G3, ATP7B, ATP8A2, ATP8B2, ATP8B3, ATP8B4, ATP9A, ATP9B, ATPAF2, ATXN1, ATXN7L3, AVL9, AVP, AXIN1, AXL, B3GNT7, B4GALNT3, B4GALT1, B4GALT5, BACH1, BACH2, BAD, BAGE3, BANP, BASP1, BATF, BBC3, BCAR3, BCAS3, BCAT1, BCL2, BCL2A1, BET1, BIN3, BIRC6, BMERB1, BMP1, BMPER, BMPR1A, BNC2, BNIP3, BOC, BORCS8-MEF2B, BPGM, BPI, BPIFA1, BPNT2, BRCA2, BRD3, BRD3OS, BRD4, BRDT, BRF1, BRME1, BRSK2, BSDC1, BSN, BTBD7, BTN3A2, C10orf71, C12orf56, C12orf76, C16orf78, C1orf116, C1orf21, C20orf203, C2CD3, C5AR1, C5orf46, C6orf62, C7orf33, C8orf33, C8orf34, C8orf44-SGK3, C8orf74, CA5A, CA8, CAB39, CABLES1, CACNA1A, CACNA1E, CACNA2D2, CACNB4, CACNG3, CAMK1D, CAMK2D, CAMKK2, CAMSAP1, CAMTA1, CAP1, CAPN2, CAPN3, CARD10, CARD19, CARM1, CARS2, CASK, CASR, CAST, CASZ1, CAT, CATSPERE, CATSPERG, CBFA2T2, CBL, CBX4, CBX7, CBX8, CCDC13, CCDC158, CCDC174, CCDC88C, CCDC9, CCDC9B, CCKAR, CCL1, CCL2, CCL26, CCL3, CCL5, CCN4, CCNE1, CCNE2, CCNJL, CCR7, CCSER2, CD109, CD163, CD177, CD1D, CD22, CD2BP2, CD300E, CD300LD, CD4, CD5, CD53, CD55, CD58, CD69, CD82, CD86, CD93, CD99L2, CDA, CDC42EP1, CDC42EP3, CDC42SE2, CDC45, CDC50A, CDCA4, CDCP1, CDH1, CDH13, CDH15, CDH17, CDH23, CDH26, CDK12, CDK14, CDK17, CDK18, CDK19, CDK6, CDKAL1, CDKL1, CDS1, CDV3, CDYL2, CEACAM4, CEBPA, CEBPE, CELA3A, CELF1, CELF2, CEMIP, CEP295, CEP70, CEP72, CEP85L, CES1, CFAP410, CFAP77, CFAP92, CHAT, CHCHD7, CHD1L, CHD2, CHD7, CHD9, CHDH, CHI3L1, CHI3L2, CHIT1, CHRM3, CHST11, CHSY1, CIC, CILP2, CKS2, CLASP2, CLCNKA, CLDN9, CLDND1, CLEC16A, CLEC5A, CLIP1, CLIP2, CLN6, CLPB, CLRN3, CLTB, CLTCL1, CLYBL, CMKLR1, CMTM7, CMTR1, CNBD1, CNGA1, CNGB3, CNIH3, CNOT11, CNOT3, CNST, CNTN4, COG2, COG4, COL12A1, COL1A1, COL25A1, COL4A2, COL5A3, COL8A2, COL9A3, COLEC10, COLQ, COMMD1, COMMD6, COP1, CORO2A, CORO7-PAM16, COX10, CPA6, CPAMD8, CPB2, CPEB3, CPLANE1, CPLX2, CPM, CPNE1, CPNE2, CPNE6, CPQ, CPSF4L, CPSF7, CPT1A, CRB1, CRB2, CREB3L1, CREB3L2, CREB3L3, CREB5, CRISPLD1, CRISPLD2, CRTAM, CRYBB1, CRYBG3, CSF1R, CSGALNACT1, CSMD1, CSMD3, CSNK1A1, CSNK1G1, CSPG4, CSRP1, CTBP1, CTCF, CTDSPL, CTIF, CTNNA1, CTNNBIP1, CTSC, CTSD, CUBN, CUL1, CUL2, CUX1, CUX2, CWH43, CXCL3, CXCL6, CXCL8, CXCR5, CXXC1, CYB5D2, CYBA, CYCS, CYFIP2, CYP11B2, CYP2A6, CYP2D7, CYP2S1, CYP4F3, CYP4F8, CYP7B1, CYRIA, CYRIB, CYSLTR2, CYSTM1, CYTH2, CYTH3, CYTIP, DAAM1, DAP, DCAF1, DCAF10, DCAF11, DCLK1, DCSTAMP, DCT, DCTN5, DDC, DDIT4, DDX10, DDX18, DDX4, DEDD2, DEFA6, DEGS2, DENND10, DENND11, DENND1A, DENND2B, DENND3, DENND4C, DEPTOR, DERA, DES, DGKG, DHRS9, DHTKD1, DHX34, DHX37, DHX8, DIP2B, DIP2C, DKK2, DLG1, DLGAP1, DLGAP2, DLK1, DMXL2, DNAAF9, DNAH11, DNAH14, DNAH8, DNAI1, DNAI2, DNAJB1, DNAJB5, DNAJC13, DNAJC18, DNAJC22, DNAJC3, DNAJC5B, DNAL1, DNM2, DNMBP, DOCK1, DOCK10, DOK3, DOP1A, DPP4, DPP6, DPYSL2, DRC10, DRGX, DST, DTL, DUSP23, DUSP5, DYM, DYNC2H1, DYRK3, DZANK1, EBF2, ECHDC1, EDN2, EEF2K, EEF2KMT, EEPD1, EFCAB5, EFHC2, EFNA5, EFR3A, EGLN1, EGLN2, EGR2, EHBP1, EHD4, EID2, EIF1, EIF2AK2, EIF3E, EIF4G1, EIF4G2, ELANE, ELF1, ELF4, ELL, ELMO1, ELMOD3, ELN, ELOF1, ELOVL3, ELP2, ELP3, EMD, EMID1, EMILIN2, EML5, EML6, EMP1, ENO1, ENPEP, ENPP2, ENTHD1, ENTREP2, EOLA1, EP300, EP400, EPB41L1, EPB41L4A, EPC1, EPG5, EPHB2, EPS8, ERBB4, ERBIN, ERCC1, ERCC6L2, ERICH1, ERICH5, ERN1, ERRFI1, ESF1, ESRRA, ESYT3, ETV6, EVI5L, EVL, EXD3, EXO1, EYA1, EYA2, EZR, F13A1, FAAP20, FABP12, FABP4, FADS2, FAF2, FAM107B, FAM110B, FAM135B, FAM168A, FAM180A, FAM184A, FAM199X, FAM216B, FAM227B, FAM25A, FAM32A, FAM3A, FAM47E, FAM47E-STBD1, FAM81A, FAM86B1, FAR2, FARP2, FARS2, FASN, FAXDC2, FBLIM1, FBN2, FBP1, FBRS, FBRSL1, FBXL12, FBXL13, FBXL17, FBXL2, FBXL4, FBXO15, FCAR, FCER2, FCHO1, FCHSD2, FCRL1, FDXR, FER1L6, FERMT3, FGD4, FGF9, FGFBP1, FGGY, FGR, FHAD1, FHIP1B, FHIT, FHL2, FIG4, FILIP1L, FJX1, FKBP2, FKBP5, FLT1, FMN2, FMNL1, FNDC3B, FOSL2, FOXI1, FOXK1, FOXL2NB, FOXN3, FOXO3, FOXP1, FPGS, FPR2, FRMD3, FRMD4A, FRMPD4, FRY, FSCN3, FSTL3, FUNDC2, FURIN, FUS, FZR1, G3BP1, GABARAP, GABRA4, GABRB1, GABRR2, GAD1, GALK2, GALNS, GALNT18, GALNT2, GALNT9, GALNTL6, GANC, GARNL3, GARRE1, GATAD2A, GBF1, GDPD4, GDPD5, GET4, GFI1, GFI1B, GFRA2, GIT2, GJA3, GJB2, GLDC, GLIPR2, GLIS3, GLUD1, GMDS, GML, GNA12, GNA14, GNAL, GNAQ, GNG7, GNG8, GNPAT, GNPDA1, GOLGA5, GOLGB1, GOLIM4, GOLM2, GOT1L1, GPAT2, GPAT4, GPC5, GPLD1, GPR183, GPR55, GPR68, GPRC5C, GPX5, GRAMD1B, GRAMD2B, GRAP2, GRB10, GRHL2, GRID1, GRIK4, GRIK5, GRIN3A, GRK6, GRM5, GRM8, GRPEL1, GSAP, GSDMA, GSK3B, GSN, GSTO1, GTF2I, GTSF1L, GUCA2A, GXYLT2, GYG1, GYS1, GZF1, H2AX, H2AZ2, H2BC12, HABP2, HACL2, HAPLN4, HAPSTR1, HASPIN, HAUS7, HAVCR2, HCAR3, HDAC5, HDAC6, HDAC7, HDAC9, HDGFL2, HEATR3, HEBP2, HELT, HELZ, HERPUD2, HEXA, HHLA2, HINFP, HIP1, HIPK2, HIRA, HIVEP2, HIVEP3, HK2, HK3, HMG20B, HMGB1, HMGCR, HMGN1, HMGN2, HMHB1, HMOX2, HMSD, HNRNPA1L2, HNRNPAB, HNRNPL, HNRNPM, HNRNPU, HOMER1, HOMER3, HOOK3, HPSE2, HRH1, HRH2, HRK, HROB, HS3ST1, HSD11B1L, HSD17B11, HSD17B6, HSD3B7, HSP90AA1, HSPA5, HSPA8, HSPBAP1, HTR1E, HTR1F, HTR3A, HTRA1, HTRA3, HUWE1, HYCC1, IBTK, ICA1, ICOS, IDI1, IDNK, IDO2, IFI16, IFITM10, IFNAR2, IFT81, IGF1, IGF1R, IGF2BP2, IGF2BP3, IGSF9B, IKZF1, IKZF3, IL19, IL1RN, IL21R, IL2RG, IL31RA, IL34, IL36B, IL40, IL4I1, IL6R, IMPA1, IMPG1, INA, ING1, ING5, INHBE, INO80, INO80C, INPP5A, INPP5D, INPP5F, INSIG1, INSIG2, INSR, INTS4, INVS, IPCEF1, IQSEC1, IQSEC2, IQSEC3, IQUB, IRAG1, IRAK2, IRF2, IRF5, IRF8, IRS2, IRX6, ISM1, ITCH, ITGA11, ITGA6, ITGA7, ITGAL, ITGAX, ITGB3, ITGB4, ITGB5, ITGBL1, ITIH5, ITM2B, ITPK1, IYD, JAZF1, JDP2, JRK, KANK3, KASH5, KAT14, KAT6B, KAT8, KATNIP, KAZN, KCNAB1, KCNB2, KCNIP1, KCNJ11, KCNJ15, KCNK5, KCNMA1, KCNN1, KCNN4, KCNQ1, KCNQ3, KCNQ5, KCNS3, KCTD13, KDF1, KDM2B, KDM4B, KHSRP, KIAA0232, KIAA0319, KIAA0513, KIAA1217, KIAA1755, KIF13B, KIF16B, KIF21B, KIF25, KIF2C, KIF3C, KIF5C, KIF7, KIZ, KLF13, KLF14, KLF16, KLF2, KLF5, KLHL18, KLHL25, KLHL26, KLHL3, KLHL31, KLHL33, KMT2C, KMT5C, KNG1, KPNB1, KRABD3, KRCC1, KREMEN1, KRI1, KRT20, KRT24, KRT80, KRT86, KSR1, KSR2, KY, L3MBTL1, L3MBTL4, LAGE3, LAIR1, LAMA2, LAMA3, LAMC2, LAMP1, LAMP3, LANCL2, LATS2, LCLAT1, LCP2, LDLR, LDLRAD4, LEP, LEPROTL1, LETM2, LGALS3, LHFPL2, LIAT1, LILRB4, LIMCH1, LIN7A, LINGO1, LIPC, LIX1, LMBR1, LMO1, LMO7, LMTK1, LMTK3, LONRF1, LOXL2, LPAR1, LPAR6, LPIN1, LPIN2, LPIN3, LPL, LPP, LRCH1, LRFN3, LRP1, LRP1B, LRP5, LRP6, LRPAP1, LRRC20, LRRC28, LRRC31, LRRC7, LRRC71, LRRC8A, LRRC8C, LRRCC1, LRRFIP2, LRRK1, LRSAM1, LSP1, LSR, LTBP2, LTC4S, LTN1, LY6H, LYPD6B, LYPD8, LYST, LZTS1, MAB21L3, MACF1, MACROD2, MACROH2A1, MAEA, MAGIX, MALL, MALSU1, MAML1, MAML3, MAN2A2, MANBAL, MAP2K3, MAP2K5, MAP2K7, MAP3K10, MAP3K4, MAP3K9, MAP4, MAP7, MAPK1, MAPK6, MARK4, MAST3, MATN2, MAZ, MB21D2, MBD1, MBD2, MBNL2, MC2R, MCCC2, MCM6, MCM8, MCPH1, MCTP1, MCU, MCUB, MDFIC, MDN1, ME1, MEAK7, MECOM, MED13L, MED20, MED26, MEF2B, MEF2C, MEF2D, MEGF10, MEIKIN, MELK, METTL22, METTL27, METTL8, METTL9, MFHAS1, MGAM2, MGAT3, MGAT5, MGLL, MGMT, MIA2, MIA3, MICAL2, MICU2, MIDN, MIER3, MINDY3, MITF, MKNK1, MKNK2, MLEC, MLIP, MLLT1, MMP19, MMP20, MMP7, MMP9, MNT, MOSPD1, MOV10L1, MOXD1, MPC1, MPL, MPND, MPP7, MPRIP, MPZL3, MRAS, MRNIP, MROH5, MROH6, MRPL13, MRTFA, MS4A12, MS4A14, MS4A3, MS4A7, MSANTD3, MSGN1, MSI2, MSL2, MSMO1, MSR1, MSRA, MT1M, MTBP, MTCL3, MTDH, MTFR1, MTHFD1L, MTHFR, MTM1, MTMR12, MTMR9, MTSS1, MTUS1, MUC5AC, MVK, MYBPC2, MYBPC3, MYBPHL, MYCBP2, MYH11, MYH14, MYH15, MYH9, MYL4, MYLK, MYLK4, MYO18A, MYO1D, MYO5A, MYO9B, MYOF, MYPN, MYPOP, MYSM1, MZF1, NAA25, NAA40, NAALADL2, NAGLU, NAPA, NAT10, NAT2, NAV2, NBAS, NBN, NBPF10, NBPF20, NBPF8, NCALD, NCAM1, NCAM2, NCAPG2, NCF2, NCK2, NCOA2, NCOA3, NCOA7, NCOR2, NDFIP2, NDRG1, NDUFAF6, NECAB1, NECTIN1, NECTIN2, NEDD4L, NEDD9, NEFH, NEK5, NEO1, NEUROD1, NEUROG1, NF1, NFAM1, NFATC1, NFATC2, NFATC2IP, NFE2, NFE2L2, NHP2, NIBAN1, NIM1K, NINJ1, NINL, NIPAL2, NKAIN3, NLK, NLRC5, NLRP1, NLRP2, NOG, NOS1, NOS2, NOX3, NPR1, NPY, NQO2, NR6A1, NRCAM, NRDE2, NRF1, NRG1, NRG2, NRP2, NRTN, NRXN3, NSL1, NSMAF, NSMCE2, NSMF, NSUN7, NT5C2, NT5DC1, NT5DC3, NT5E, NTNG2, NTRK2, NUAK1, NUFIP1, NUP160, NUP205, NUP210, NUP42, NUP58, NVL, NWD2, NXPE3, OAZ1, OBSCN, OC90, OCA2, OCEL1, OCLN, OCSTAMP, ODAD4, ODF1, OGDH, OGFOD1, OLFM3, OLFML2A, OMA1, ONECUT1, OPA3, OPRM1, OR10H2, OR1M1, OR4K5, OR52K1, OR52K2, OR5AN1, OR6C76, OR7C2, OR8A1, OSBP, OSBP2, OSBPL3, OSBPL5, OSBPL9, OSGIN2, OSMR, OSTN, OTUD1, OTUD5, OTUD7A, OXGR1, OXR1, P2RX4, P4HB, PABPC1, PABPN1, PADI1, PADI4, PAG1, PAK1, PAK3, PAK5, PALLD, PALM, PALM2AKAP2, PAN3, PARD6B, PARD6G, PARP14, PAX8, PC, PCBP2, PCBP3, PCDH7, PCDHGA1, PCGF3, PCLO, PCM1, PCMTD2, PCOLCE2, PCSK6, PDCD1LG2, PDE4A, PDE4C, PDE4D, PDE4DIP, PDE7B, PDGFA, PDGFB, PDGFC, PDGFD, PDGFRB, PDIK1L, PDLIM1, PDXK, PEBP4, PEDS1-UBE2V1, PELP1, PEMT, PER3, PEX2, PEX5L, PFDN1, PFKP, PGAM1, PGBD5, PGK1, PGRMC2, PHACTR2, PHACTR4, PHF10, PHF19, PHF20, PHF20L1, PHLDB1, PIBF1, PICK1, PIGC, PIGL, PIGR, PIGU, PIK3AP1, PIK3CA, PILRB, PIN1, PIP4P1, PIP5K1B, PIP5K1C, PITPNC1, PITPNM2, PITPNM3, PITRM1, PJA2, PKHD1, PKHD1L1, PKIB, PKNOX1, PLA2G4A, PLAC8L1, PLAUR, PLB1, PLCB1, PLCB4, PLCG2, PLCL2, PLEC, PLEK2, PLEKHB1, PLEKHF2, PLEKHG3, PLEKHG7, PLIN2, PLP2, PLPP4, PLSCR1, PLXDC1, PLXNA2, PLXNC1, PMAIP1, PMP22, PNPLA1, POC1A, POLA1, POLM, POMP, POPDC2, POTEA, POU2F2, POU2F3, PPARD, PPARGC1A, PPFIA1, PPFIA3, PPFIA4, PPIF, PPM1A, PPM1B, PPM1K, PPM1L, PPP1R13B, PPP1R14D, PPP1R15B, PPP1R1B, PPP1R26, PPP1R36, PPP1R3F, PPP2R1A, PPP2R2A, PPP2R5C, PPP3CA, PPP3R1, PPP4R3A, PPTC7, PRDM10, PRDM11, PRDM6, PRDM8, PRELID2, PREX2, PRG2, PRICKLE2, PRIM2, PRKACA, PRKAG2, PRKAG3, PRKAR2B, PRKCB, PRKCQ, PRKCZ, PRKDC, PRKN, PRODH, PROM1, PRPH, PRPSAP1, PRPSAP2, PRR5L, PRRC1, PRSS12, PRSS23, PRSS55, PRTFDC1, PRXL2B, PSG9, PSKH1, PSMB7, PSME4, PSTPIP1, PTBP1, PTDSS1, PTGER3, PTGER4, PTGES3, PTGIS, PTGS1, PTH2R, PTK2, PTMA, PTPMT1, PTPN14, PTPN3, PTPN5, PTPRM, PTPRO, PTPRS, PXDNL, QKI, QSOX2, QTGAL, R3HDM1, R3HDM4, RAB11FIP4, RAB12, RAB14, RAB1A, RAB32, RAB5B, RAB6B, RAB8A, RAB8B, RABEP1, RAD23A, RAD54B, RAE1, RAF1, RALGAPA2, RALGDS, RALYL, RAP1A, RAP2A, RAP2B, RAPGEF1, RAPGEF4, RAPH1, RASA3, RASGRP3, RASL11B, RASSF2, RBKS, RBL1, RBM14, RBMS1, RBX1, RCL1, RCOR1, RCSD1, RECK, REEP1, RELB, RELL1, RFLNA, RFLNB, RFTN2, RFX8, RGL4, RGS1, RGS20, RGS6, RHBDL3, RHEB, RHOB, RIC3, RILPL1, RIMS2, RIN2, RIN3, RIPOR2, RLBP1, RNASE10, RNASEH2B, RNF10, RNF11, RNF111, RNF130, RNF138, RNF144A, RNF19A, RNF20, RNF216, RNF38, RNH1, ROBO2, ROR2, ROS1, RP1, RP1L1, RPS19, RPS6KA1, RPS6KA2, RPS6KA3, RPS6KA5, RPS6KC1, RPSA2, RRAGB, RRAGD, RRBP1, RSU1, RTN4, RUBCN, RUFY1, RUFY3, RUFY4, RUMY2, RUNX1, RUNX2, RUVBL1, RXFP1, RXRA, RYBP, RYR3, S100A2, S100A8, S100A9, S1PR1, SACK1B, SAMD12, SAMD4A, SAMD4B, SAMD9L, SAP130, SART1, SASH1, SATB2, SAV1, SAXO6, SCAF8, SCEL, SCFD2, SCG5, SCGB1A1, SCGB1C2, SCN10A, SCOC, SCPEP1, SCRG1, SCRIB, SEC14L1, SEC16B, SEC31B, SEC63, SECISBP2L, SEH1L, SEL1L, SEMA3A, SEMA5A, SEMA5B, SEMA6B, SERINC2, SERINC3, SERPINB12, SERPINB2, SERPINB8, SERPINE1, SESN1, SESN3, SETBP1, SETD2, SF1, SFRP1, SFXN5, SGCZ, SGF29, SGK1, SGK2, SH2B3, SH2D3C, SH2D4A, SH3BGRL2, SH3BP5, SH3GL1, SH3GL2, SH3GLB2, SH3KBP1, SH3PXD2B, SH3RF1, SH3TC1, SH3TC2, SHANK1, SHANK2, SHC4, SHISA2, SHISA7, SHLD1, SIGLEC15, SIGLEC8, SIGLEC9, SIK3, SIN3B, SIRAL2, SIRPA, SIRPB1, SIVA1, SIX3, SKI, SKIL, SLAMF9, SLBP, SLC12A8, SLC13A2, SLC13A3, SLC13A5, SLC14A1, SLC14A2, SLC15A1, SLC16A10, SLC18A1, SLC19A1, SLC1A2, SLC1A3, SLC1A7, SLC22A16, SLC23A1, SLC24A2, SLC24A3, SLC24A4, SLC25A15, SLC25A30, SLC25A36, SLC25A42, SLC26A7, SLC2A14, SLC2A8, SLC30A8, SLC34A1, SLC35D4, SLC35F1, SLC36A1, SLC37A1, SLC39A10, SLC39A14, SLC39A4, SLC39A9, SLC45A4, SLC47A2, SLC48A1, SLC4A7, SLC51A, SLC60A2, SLC66A1, SLC66A3, SLC68A1, SLC6A5, SLC6A6, SLC8A2, SLC9A1, SLC9A8, SLCO2A1, SLCO3A1, SLCO4C1, SLCO5A1, SLCO6A1, SLIT1, SLX4IP, SLX9, SMARCA2, SMARCAL1, SMG5, SMIM21, SMIM35, SMPD3, SMURF1, SMYD3, SNAPC2, SNCA, SND1, SNN, SNRNP25, SNTB1, SNTG1, SNX1, SNX10, SNX14, SNX19, SNX29, SNX31, SOBP, SOD2, SORCS1, SORCS2, SORL1, SORT1, SOWAHD, SOX13, SOX3, SP1, SP4, SPACA6, SPAG1, SPATA12, SPATA13, SPATA16, SPATS1, SPEF2, SPG11, SPIDR, SPINK2, SPINK8, SPIRE1, SPNS2, SPNS3, SPON1, SPON2, SPTBN4, SPTLC2, SPTSSA, SREBF2, SRFBP1, SRGAP2, SRGN, SRSF6, SSBP3, SSBP4, SSUH2, ST14, ST18, ST3GAL1, ST3GAL2, ST3GAL3, ST3GAL6, ST6GAL1, ST7, ST8SIA5, STAB2, STAMBPL1, STAP2, STARD3NL, STAT1, STIP1, STK3, STK35, STK39, STMN2, STMN3, STMND1, STON2, STPG1, STRA8, STRIP2, STT3B, STUM, STX10, STX3, STX5, STX7, STX8, SUCLA2, SUCO, SULF1, SULF2, SULT1A1, SUMO3, SUPT3H, SUSD1, SUSD6, SVIL, SWAP70, SYBU, SYCE2, SYK, SYNE1, SYNE2, SYNJ2, SYNM, SYNPO2, SYPL1, SYT12, SYT17, SYTL3, TACC1, TAF5L, TAFA3, TAFA5, TANC1, TANGO6, TANK, TASL, TATDN1, TBC1D1, TBC1D25, TBC1D3, TBC1D31, TBC1D4, TBC1D5, TBX21, TBXAS1, TCF12, TCF25, TCF3, TCF7, TCOF1, TCTN1, TCTN3, TDRD7, TEAD1, TEC, TECR, TECTB, TEDDM1, TEK, TENM4, TERF1, TESC, TESK2, TESMIN, TEX101, TFB1M, TFDP1, TG, TGFBR1, TGIF2-RAB5IF, TGM2, TGM3, THADA, THBS4, THEM4, THEMIS, THRA, THRAP3, THSD4, THSD7A, TIAM2, TIMD4, TIPE1, TIPE3, TJP2, TJP3, TKT, TLE1, TLR4, TLR5, TM9SF2, TMC1, TMC8, TMCC3, TMED10, TMEM106C, TMEM108, TMEM131L, TMEM141, TMEM14A, TMEM154, TMEM164, TMEM170B, TMEM176A, TMEM18, TMEM181, TMEM192, TMEM217, TMEM221, TMEM222, TMEM244, TMEM245, TMEM273, TMEM52, TMEM67, TMEM68, TMEM74, TMEM87B, TMEM92, TMIGD1, TMT1B, TMTC2, TNFRSF11A, TNFRSF18, TNFRSF19, TNFRSF8, TNFSF11, TNFSF15, TNFSF9, TNIK, TNIP2, TNKS, TNNI1, TNNT1, TNPO3, TNR, TNRC18, TNS1, TNS3, TNS4, TOM1L2, TOMM40, TOP1MT, TOR1A, TOX, TOX2, TP63, TPCN1, TPD52, TPP2, TPPP, TPRG1, TRABD2A, TRAF6, TRAK2, TRAPPC12, TRAPPC9, TRDMT1, TRDN, TREM1, TRERF1, TRIM16, TRIM2, TRIM8, TRIM9, TRIO, TRIP11, TRIQK, TRMO, TRPA1, TRPC4, TRPM1, TRPM3, TRPM8, TRPS1, TSC2, TSEN2, TSGA10, TSHZ3, TSKS, TSKU, TSLIG3B, TSNARE1, TSPAN2, TSSC4, TTBK2, TTC1, TTC28, TTC6, TTC7B, TTLL11, TTLL12, TTYH2, TTYH3, TUBB4B, TULP4, TUSC1, TWSG1, TXN, TXNRD1, UBAC2, UBB, UBE2E2, UBE2N, UBE2S, UBE2W, UBE3C, UBL3, UBOX5, UBP1, UBR2, UHRF2, ULK1, UNC119B, UNC13A, UNC13B, UNC13C, UNC5C, UNC5D, UNC79, UNKL, UPP2, USH1C, USP10, USP12, USP2, USP22, USP34, USP35, USP4, USP53, UST, UTRN, UVRAG, VAC14, VAMP2, VAT1L, VAV2, VAV3, VCL, VDAC1, VEGFA, VEGFC, VIPR2, VIRMA, VKORC1L1, VMP1, VPS13B, VPS18, VPS25, VPS26A, VPS37C, VPS4A, VRK1, VRK3, VTA1, VWA8, WAPL, WBP4, WDR1, WDR37, WDR45B, WDR70, WEE1, WFDC2, WFDC9, WIPF1, WIPI1, WNT11, WRN, WWOX, XKR4, XKR5, XPO6, XPR1, XRCC5, XYLT1, YJU2, YPEL2, YTHDF3, YWHAE, YWHAQ, YWHAZ, ZBED11, ZBED4, ZBED5, ZBTB14, ZBTB16, ZBTB18, ZBTB2, ZBTB24, ZBTB3, ZBTB8B, ZC3H3, ZC3H4, ZCCHC24, ZCCHC7, ZDHHC14, ZDHHC3, ZFAND3, ZFAT, ZFHX3, ZFP41, ZFP92, ZFPM1, ZGLP1, ZHX2, ZMAT4, ZMIZ2, ZMYM2, ZNF107, ZNF133, ZNF250, ZNF280D, ZNF343, ZNF365, ZNF366, ZNF438, ZNF444, ZNF467, ZNF485, ZNF521, ZNF532, ZNF536, ZNF558, ZNF574, ZNF587B, ZNF609, ZNF618, ZNF644, ZNF652, ZNF683, ZNF7, ZNF704, ZNF706, ZNF710, ZNF718, ZNF784, ZNF787, ZNF804A, ZNF875, ZNG1B, ZSCAN20, ZSCAN5A, ZSWIM6
Column: advancesADV2021004469-suppl2.xlsx-Table_S2-Unnamed_4
Caption: Click here for additional data file

Paper: PMC8759131
